Paper: PMC12763982
Gene lists read by software from the paper's tables and supplementary files (Rummagene). Names were converted to human gene symbols, whatever the organism studied; row order is not kept.

Column: 12964_2025_2566_MOESM1_ESM.docx-1-Marker
Genes (28): NCAM1 CXCR3 B3GAT1 CD33 CCR7 MRC1 CTLA4 CD163 ICOS PTPRC CD69 TBX21 CD27 CD86 CD274 CD28 CCR6 TLR2 CD14 CD19 CD38 CD4 ITGAE CXCR5 CD68 SDC1 ENTPD1 CEACAM8

Column: 12964_2025_2566_MOESM1_ESM.docx-3-Gene_name
Genes (5): GAPDH CXCL10 CCL2 CD47 CXCL9
